Paper: PMC12559183
Source: Rummagene, which extracts columns of genes from supplementary tables. Genes are given as human symbols even where the study used another organism, and not in the table's order.

Column: 41467_2025_64903_MOESM1_ESM.pdf-1-S100A9
Genes (29): ACTB, ACTBL2, ADA2, APCS, APOB, C1QB, C4BPA, CD5L, CHGA, CORO1A, CRP, CSF1, ECRG4, ENO1, FCGBP, H4C1, IGLL5, JCHAIN, LCP1, LYZ, MSN, NPPC, PFN1, PPIA, SCG5, SERPINI1, SH3BGRL3, VIM, YWHAZ

Column: 41467_2025_64903_MOESM1_ESM.pdf-2-Genes
Genes (52): ACTB, AHSG, APOA4, APOC1, APOC3, APOD, APOE, APOM, ATRN, C1QB, C1QC, C1RL, C2, C6, C9, CD14, CPB2, CRP, ECM1, F11, F13A1, F5, FCN3, FGA, FGB, FGG, FN1, GPLD1, HPX, IGFALS, IGFBP6, IL1RAP, LAMP2, LDHB, LRG1, LUM, PFN1, PROC, PROS1, PZP, RBP4, S100A8, S100A9, SAA1, SELL, SERPINA4, SERPINA5, SERPINA6, SERPIND1, SERPING1, VTN, VWF

Column: 41467_2025_64903_MOESM1_ESM.pdf-3-IGKV3-7
Genes (49): ACTB, AHSG, APCS, B2M, C1QB, C1QC, C3, C4A, C4BPA, C5, CLEC3B, CPB2, ECM1, F11, F13A1, F2, F9, FCN3, FETUB, FGA, FN1, GSN, HP, HPX, HRG, IGFALS, ITIH4, KLKB1, KNG1, LAMP2, LCAT, LDHB, PFN1, PLG, PROS1, PZP, S100A8, S100A9, SELL, SERPINA3, SERPINA5, SERPINA6, SERPIND1, SERPING1, TF, TGFBI, THBS1, TTR, VWF

Column: 41467_2025_64903_MOESM1_ESM.pdf-4-Unnamed_0
Genes (17): AHSG, APOC1, APOC3, C6, CD14, CLEC3B, CPB2, F2, FETUB, GPLD1, HRG, PROC, S100A9, SELL, SERPINA4, TTR, VTN

Column: 41467_2025_64903_MOESM1_ESM.pdf-5-ITIH4
Genes (30): ACTB, APCS, APOA4, APOD, APOE, APOM, ATRN, B2M, C1QC, C1RL, C2, C3, C4BPA, C5, C9, CRP, FGA, FGB, FGG, HPX, IGFALS, IGFBP6, KLKB1, KNG1, LUM, PFN1, PLG, RBP4, S100A8, SERPINA5

Column: 41467_2025_64903_MOESM1_ESM.pdf-6-Genes
Genes (34): A1BG, A2M, ACTB, ADAM22, AGT, AHSG, APCS, APLP1, APOA4, APOC1, APOC3, APOD, APOE, APOM, APP, ATRN, AZGP1, B2M, BCAN, C1QB, C1QC, C1R, C1RL, C2, C3, C4BPA, C5, C6, C9, CADM3, CD14, CD59, CDC5L, CFD

Column: 41467_2025_64903_MOESM1_ESM.pdf-7-CFH
Genes (56): CHGB, CLEC3B, CNDP1, CNTN1, CP, CPB2, CPE, CPM, CRP, CSF1, CST3, CTSB, CTSC, CTSD, CTSS, CYCS, ECM1, F2, FBLN1, FCGBP, FETUB, FGA, FGB, FGG, FN1, GPLD1, GSN, HP, HPR, HPX, HRG, IGF2, IGFALS, IGFBP6, ITIH1, ITIH2, ITIH4, KLK6, KLKB1, KNG1, LSAMP, LUM, LYNX1, LYZ, NCAM1, NCAN, NEGR1, NEO1, NRCAM, NRXN2, OGN, OMG, PFN1, PLG, PLXNB1, PROC

Column: 41467_2025_64903_MOESM1_ESM.pdf-8-PROS1
Genes (29): PTPRZ1, PZP, RBP4, RGMA, S100A8, S100A9, SCG2, SCG3, SCG5, SELL, SERPINA1, SERPINA3, SERPINA4, SERPINA5, SERPINA6, SERPIND1, SERPINF2, SERPING1, SOD1, SPARCL1, SPP1, TF, THY1, TIMP2, TNFRSF21, TTR, TXNDC5, VTN, VWC2
